Paper: PMC7899077
Gene lists read by software from the paper's tables and supplementary files (Rummagene). Names were converted to human gene symbols, whatever the organism studied; row order is not kept.

Column: v1.xml-Table_1-Unnamed_0; v1.xml-Table_3-Unnamed_0
Genes (16): CALCA, CD68, CHRNA10, CHRNA6, CHRNA9, CRLF2, HCN1, HCN2, HDAC6, KCNB1, KCNS1, P2RX3, SCN10A, SCN9A, TRPA1, TRPV1
